Paper: PMC12673795 (part 7 of 7)
Source: Rummagene, which extracts columns of genes from supplementary tables. Genes are given as human symbols even where the study used another organism, and not in the table's order.

Column: 12967_2025_7353_MOESM1_ESM.xlsx-TABLE_S15-Unnamed_2
Genes (648): SPTLC3 SPINK8 TEX101 BAP1 SUN2 SLC4A5 ETS2 DNAI3 BEST4 TMEM9 SPTY2D1 HOXA1 SPPL3 PLXNA2 CD3G CD48 UGT2B11 AXIN2 CERS5 PHETA2 NRBP1 THAP3 SLC1A7 TUT7 NFIA TLCD1 TCF25 DECR2 BUD31 FOLR3 RMI2 SLC25A23 BLTP1 IMPDH1 PLXNB1 C4orf36 THBS3 ZNF511 UCP3 ADCY4 DNAH2 MED30 SNX4 DCAF8 CEP76 C6orf47 GAPDH TBK1 STXBP5 ISCA1 TMUB2 DAGLB PKD2L1 HERC1 SPACA6 SLC35H1 DUS2 RRP36 AQP9 MT3 UNC93B1 ABTB1 SMIM29 POLR1C NPM2 SEPSECS UGP2 TK2 CENPW DNAJC1 VPS28 C12orf42 OAS3 SLC60A2 ADCY6 PGAM5 PSMA6 MT2A CCDC170 EBF4 TEK NKTR B4GALT1 ACD HACE1 COL6A2 CHFR GIN1 EFCAB5 PINK1 CACNG8 GNAZ CBFB TTC34 NEIL2 ST3GAL6 TMEM44 YWHAZ KDM7A CNTRL RSPRY1 MCOLN3 BNIP3L RAD21 ANKRD27 CHRNB1 BOLA3 RDH11 WDR3 RIPOR1 TMEM259 SLC25A39 CDK5R1 NIF3L1 ATPAF1 TRMT1L MBOAT1 ZNF682 STEAP4 EHMT2 BRD9 KCNH3 GPS1 MEFV APOA2 DBT ZSCAN25 SLC67A1 DUSP13B ZNF554 PRKAB1 MRPL33 FNBP4 SCN3A SLC12A4 HMG20A DEK CXCL5 KYAT3 DNAJB9 LYPLAL1 NEK8 SRM ZBTB3 NTPCR VPS35L CNGA4 KIAA0586 XYLT2 STING1 CLEC18C GCAT ZFP64 POGLUT1 GDF11 CPM NIT2 KLF2 TRIM24 IFNAR1 APCDD1 PRSS22 RNF220 CLEC18A PMAIP1 EPN2 ABHD1 CDKAL1 SRPK1 NIPAL2 CTDSP1 DSC1 KRT73 SLC25A26 NIM1K HOXA3 VPS50 CCDC116 COPA SLC1A5 ALPK2 UHRF2 UBIAD1 SNTA1 MED21 NINL MDC1 TIGIT KCNIP2 WRNIP1 APOBR ANKMY2 DCTN1 THAP5 CCDC59 DNMT3A RUNDC3A TRADD EPHA4 ZNF763 DYNC1H1 FAM193A ZSWIM4 TMEM230 RASA3 PLPP3 ISM1 EIF2AK1 H2BC15 TMEM86B SLC44A1 ELMO3 RAD23A CRLF3 ZFAND3 DGKQ RNF19A SPSB1 ITGA4 FAM221A CCNE2 MAP1B UGT2B28 KRT23 ZDHHC11B KLHL12 TPSAB1 BTN2A1 PAPLN FGF17 BRPF1 SHROOM1 TRIM7 CUL7 SLC35E1 NPIPA1 PIK3CD DDX17 RUFY2 TXNDC17 SLC23A2 TRIM17 RPS6KL1 CYP2D6 UQCRQ PDZK1IP1 FHOD3 RPE RNF139 RET ZNF141 PACS1 ZNF143 MINDY2 CDH4 PBX3 EPC1 AKAP11 SPG21 PPP4R1 FTH1 SBF1 SF3B3 CAPN8 DAPK2 KIAA0753 PDE6B PPIP5K2 MAP4 NGDN AGAP3 NTN5 ACBD3 SKP1 INTS8 ZNF100 GAMT WAC SMIM24 THEMIS PM20D1 ZNHIT6 VASH1 SNF8 INTS11 CTIF LEMD2 SMCHD1 IPO4 ALDH5A1 LPCAT4 PTK7 EFCAB14 CHMP7 TSSK4 ZBTB35 TOMM22 ARMC2 CTLA4 OLA1 CCNT1 ASCC2 NPPA HRAS SIGLEC6 COL15A1 HMGCR SEPTIN5 DEPTOR PDE4A TSGA10IP DNAAF9 TIMMDC1 SNX18 PILRB ZBTB34 PHLDA2 ZNF154 RREB1 ATF1 BATF3 USP13 GLCE ATP8A1 MAP7D1 ZNF431 P3H4 SLC8A3 PAFAH1B1 CADM1 HNRNPH3 CAPN3 CLEC16A COPZ2 ATG3 ACYP2 CYP2D7 PGF GBA2 NUP50 RPP25L ZNF93 SPATA33 MACROD2 KCNJ12 MMEL1 IER5 IGFBP3 KAZN DLG1 ACTR8 PI4KA KRT74 KLHDC3 PLAA SRSF3 OAS1 VDAC2 TP53INP1 PRTFDC1 G6PC3 WDR83 KMT5A HAS1 MDFIC INSL3 FAM222B UBXN10 MEOX1 SULT1B1 CDC37 EPHB4 CCT8 CMKLR1 ZC3H14 MAP3K8 DCAF11 MRTO4 VENTX RAB34 UBQLNL C9orf72 NT5DC3 SRP9 TRPV4 NQO2 ATOSB CHST12 TMEM169 TNFRSF14 HROB WFS1 TIMM17A IL2RB UBE2L3 ITPKB PHF24 PODXL2 DET1 GPR27 BROX RALGAPA2 FOSL2 TMBIM6 ZNF443 TAF6L ERBB3 SYN2 ETV7 MCPH1 BPNT1 ANXA2R IL15 CZIB UBTF NOC3L NOL3 UBE2I RNF2 ARRDC3 CALHM1 ANKFY1 RAB3GAP2 BACH2 RASIP1 ZBTB44 MGST2 ECHS1 GTF2B KRT81 FBXO34 SLC11A1 SFXN1 COX15 BANF1 FBXW9 SFSWAP RERE HECA PRSS35 NSUN3 WDR75 FAM120A PICK1 NSF TMCC1 STAT5B ANAPC16 CEP15 KDM3B PRKCI NDEL1 BLVRA NAGA APAF1 MOK POLR2A SLC7A5 IL27 SLCO4C1 SENP6 ATP8B4 TMEM63A RNF11 CTSH CDC25A HOXA5 PLAGL1 MYO10 NCSTN KIZ CRIM1 CLEC2D JOSD1 ADRB2 SCRN2 SRPRA SURF1 TBP GCM1 PTPMT1 MCHR1 ZNF700 UBXN4 SLC45A3 C1QTNF4 PADI4 FSCN1 ANAPC15 PROX2 LGALSL RPS8 ZNF503 INTS3 TEX9 RABGAP1L MRPL47 CCDC92 FAR1 SLC25A27 CAPNS2 ELP6 PPP2R5D METTL25 DMTN SNX8 ERCC2 DNTT AFF3 TMPRSS6 NID2 DEXI ZMAT5 PROCA1 SFRP2 SLC25A28 PNN CENPE MTF1 ERMAP AFAP1L2 MYO9B WDR20 INPP5B HABP4 IER3IP1 ZNF85 TAPT1 MINAR1 CREB3 MRPS30 TRMT11 SEC22C KLHL6 POLI NOXA1 CYP26B1 RPL21 MYD88 NME6 SRI PAX6 PELI1 SRFBP1 ZNF672 SLC7A9 ATF3 RUBCN ZMYM4 RGP1 CNKSR3 STN1 SLC19A2 ABHD15 FBXO36 TMEM87A CUL9 ACTR3C OGFOD1 SELENOW DCPH1 NECTIN3 GPR65 SIPA1 EPS15L1 STX5 SELENOK TONSL NPIPA5 TAX1BP1 MTFMT PLA2G2C SH3TC1 DZIP3 SLC4A2 ZNF430 FCHSD1 RPS6KA4 MANEAL GPLD1 TUBGCP2 GALNT6 CATSPER1 ASGR1 MSRB3 C1orf122 PPIL3 ACADM ZFYVE26 POLR1H INSC IDUA UGDH CPSF4 CD83 C5 ALG10 CCDC149 SAMD9L CD69 NAPG GSDMD KRT72 PAM16 SEMA4B UCK1 SLC5A6 RAPSN KRTCAP2 KLRG1 RCAN3 MYBPC3 ZZEF1 HSPE1 NARS2 LTBP2 LNPEP ASB16 SMDT1 POU2F1 APOBEC2 GATD3 KBTBD2 FLYWCH2 LMLN CD2 KCNA3 GIMAP7 PGM2L1 TYK2 TPPP CMSS1 AUH EEPD1 BLMH SPAG7 CORO7 SLC25A42 SH3PXD2A CAMK4 DPEP3 SPPL2B ZNF692 HMCES SIGLEC11 USF1 ABHD11 CAND1

Column: 12967_2025_7353_MOESM1_ESM.xlsx-TABLE_S16-Table_S16_SMR_Analysis_Results_of_eQTLs_and_DR-PROLIF
Genes (762): FCHSD2 UMAD1 KLF11 CBR1 AGTRAP DHX16 PYGB ARRDC1 ACADS RYK FRS2 IDH3A HPS5 COG4 NEK10 CD7 ZFP64 TAL1 TSPAN10 AQP9 THAP12 USP48 MED20 PLVAP SPSB1 RUNX3 BCL2L13 ANKRD36B SUCLG2 ANKRD27 NDST2 STAM2 KCNH2 MEIS3 SLC30A1 EPHB1 RPP30 CDH1 PLEKHA2 TCFL5 GTF2B RPS8 CLASRP SMDT1 CTSK EXOSC5 UBQLN4 TAF6 PDAP1 INPP5B CSRNP1 VDAC2 GALNT6 KCNJ12 NBR1 SWAP70 YRDC ABHD18 UCP2 CSKMT YTHDF2 UBALD2 MIPEP SRSF12 SUOX ISCU CEBPG MEX3B ALG1L2 HELZ STAT4 ERLEC1 ETFBKMT SRPK1 FOXQ1 CAPN12 BTNL9 TMEM14C CAMKK1 MSL1 TMEM106B OGFOD3 TRIM46 HOXB7 ANKRD44 CCNYL1 ABCA6 RAMP3 POMZP3 TXNL1 STMN1 RIN1 SMG8 TRIM13 DYNLL2 SKIC8 TERF1 ZC3H18 NINL GHITM CLIP2 CAMK1 ATP5MC1 BRPF3 CEP44 BSG AKAP11 SOX8 CCDC6 SNF8 SNX18 SYCE1L FZD2 EEF2 NPL FANCC NAA30 CTSH TMEM62 SLC25A27 TANC2 RASIP1 PSMD11 GAL3ST4 ZMPSTE24 EHMT2 C3AR1 BDH2 ZNF276 TNS2 TSTD1 MRPL19 CTSS CDKN1C NLRP4 N4BP2L1 ZBTB34 RPUSD1 SLC26A1 BTD PLIN3 MTARC2 FUCA2 MED30 THAP3 SIGLEC14 MACO1 MANEAL NSMF ATP6V1A ROM1 TMEM106A BRCA1 FLI1 PMM1 PEX1 SPN TUB NUP107 SORT1 ITGAX PUS10 PDE6B ARPC1B NFKBIE FAM193A ERBB3 MARK4 SLC22A15 BCKDHB CRY1 MYT1L PICK1 HIP1 RDH5 RETSAT STAT5A SIGLEC9 SPG21 SIGMAR1 TBC1D2B CFAP57 REST ITGB7 COL9A3 ALS2 TFB2M EIF2B5 ARHGEF18 PLPP1 TSPOAP1 REL COG2 GOLGA8R PPP6R1 NIP7 STX5 MINDY2 PRKRIP1 SNX5 ZNF3 LBHD1 USP24 SERPINB9 STX11 MANBA ANKDD1A TMED2 CACNA1I SF3B1 SCARB2 MLLT1 UBASH3A MACF1 MADCAM1 IPMK AGMO C4orf33 ZKSCAN1 ANKRD11 C12orf43 PYHIN1 ST3GAL6 GCFC2 KDM5A HIGD1A CASP8AP2 BRD7 KANSL3 PAFAH1B1 ARL5B ZNF543 PPA1 SLC16A6 SLC19A2 PDZK1IP1 MICALL1 RASAL1 PTPRA HM13 GAN LIPT2 PLCB2 GTF2A2 LYSMD2 ZNF521 ASB2 PHF5A THBS3 FLYWCH2 SIGLEC7 FHL2 JAG1 FNBP4 RRP36 HCN3 AFAP1L2 CTIF BCKDHA PAFAH2 MGME1 TENT4B MDC1 SLC67A2 KRT73 INSIG2 EAF1 SCNN1D SCN3A CDC34 MIB2 UBR1 ZNF714 CLEC2D CLU WFS1 FAM222B OTUD6B GPX7 SSBP4 PLXNA2 KRTCAP2 GATD3 PVRIG SLC23A3 ZNF169 ANXA4 B3GNT8 TRIB2 TMUB2 RFFL DEPTOR CTBP1 XPC PRDX3 SRFBP1 RFC2 RASA3 QSER1 SLC7A9 RNF220 PDCL3 CTDSPL MSRB3 PPIL3 FBXO25 KIF11 KMT2E CCDC138 AP4M1 ZNF26 VIRMA CPSF4 ZMYM2 SRRM2 TP53INP1 HTRA3 MRPL21 TRABD THEM5 PLAA GSTM1 GH1 EFNA1 THAP5 MISO1 ASF1B DNAJB13 ADAM29 ABI3BP MRPL44 BIN3 HECTD3 FBXO33 CAVIN1 INKA2 SOCS6 SERINC5 FOSL2 H2BC15 EEPD1 INMT BCAR3 GBA1 TTLL12 ZNF100 SNRNP25 FOXJ2 IRF1 SMARCD2 SPTLC1 EIF2B1 BTNL3 NEDD4 TAF6L PRSS22 FSCN2 LAMC1 TNFRSF10A SMIM29 CHTF18 CSDC2 ZBTB3 TIA1 CCDC122 HADH CSGALNACT1 PGAP1 MRPL4 EMG1 CISD1 ZNF641 PLEKHB1 VDR SLAMF7 DNAJB9 OAS3 NFATC2 UBTF POFUT4 ZNF655 RAB25 ARHGAP44 TOGARAM2 PIK3CB COA4 SREBF1 RSPRY1 TRADD GSTM3 EEF1AKMT1 CR2 NECAP1 TMEM132D TYK2 MAPK8 SUPT7L BDH1 ARMH2 PILRA EZH2 GPC2 BBS2 B3GAT3 MYO15A RERE KLHL26 PDF BPNT1 STARD3NL SLC4A1 SFI1 CCDC116 RHOD SLC45A1 ZSCAN21 DAGLB SYT11 PDS5B SEPTIN9 ZMAT5 TOB2 CCDC77 GDF11 MTRR MARS2 ELAC1 PRKCI NCOR1 ELOF1 ASB16 OLIG1 AIDA KRT2 CAD BCDIN3D BTNL8 PTK7 SEMA3A HYCC2 PTGIR PBRM1 ACOT7 IGHMBP2 PRADC1 UQCC3 CUL9 WBP2 MAP7D1 PLEKHO2 ASB8 C6orf47 SLC35G1 WAC PRXL2A ARHGEF3 SINHCAF OAS1 FNDC11 PLEK KCNE1 ELAC2 SPECC1 POLR2M FBXO31 RPP38 SLC9B2 DGKQ ROGDI C17orf75 BRMS1 CERS2 XPO4 ETS2 TEF ECPAS CLIC5 MYO9A MNAT1 ERICH1 GZMB TPPP ARHGEF35 F2RL3 KLHL42 EFNA5 SRRM5 CLEC18C PHETA2 CCDC59 CLEC18A KRT72 LRMDA ST8SIA4 RTN4R CEP89 CEP72 RTP4 CENPW FARP2 TAMM41 CNPPD1 MEI1 CHST10 ANKMY2 CCNE1 KRT74 ZNF268 THEMIS ACIN1 SUGT1 PGAM5 INTS5 SKAP1 LIMD2 KLK14 SERPINB1 POLI PRKCE CSNK1E GOLGA4 PWP2 YJU2 GPR65 MRPL33 IFT27 CMKLR1 TUT1 MAP2K1 ANAPC13 DERL1 BATF3 WDR3 RCC1 INTS9 PXDN SCRIB CCAR2 ANK3 SKA2 NIF3L1 DLG1 OLIG2 FBXO36 SETDB1 MAP1LC3B2 KLRG1 PGAM1 ENTR1 RNASET2 RNF43 GSPT1 DCTN6 SSU72 PTK2 OGDH TRIOBP KLHL5 MAP1LC3B STRADA IER3IP1 NOL6 CTNS NUP42 MPO SEMA4B SIN3B WDSUB1 SEC16A MRPL24 COPZ2 CKM VAT1 LRRFIP2 SLC5A5 MAU2 NAGPA DHRS13 PPP2R5D DGKH ABHD12 MTF1 IL17RA F2RL1 TXN TTC19 CCNE2 ABCC2 ERAL1 FES TMEM86B BROX BYSL CCDC61 ACTR3C ERCC6L2 CDH13 XRRA1 RPS6KA2 ZNF77 ADCY7 CIITA C1orf122 PML SLC38A7 DHX58 ATAD3A UBQLNL RBM38 GOSR2 CSTB ISG20L2 PDPR SF3B3 TMEM17 RAB3GAP2 NTN5 CTLA4 PRKD2 ARHGAP27 PLCB1 WDR17 CLDN20 MRPS33 ZFAND3 CHSY1 NRIP3 ITPR1 SLC2A11 CD209 HMGCR CCDC25 KSR1 FAM114A2 OTX1 ZNF467 RPS10 PLEK2 MTX1 PGM2L1 MRPL20 ZNF217 GINS2 MFSD8 EHMT1 MCMBP APLF FGD4 RREB1 RNF19A CDK5R1 STOML1 LGALS9C BACH2 GPR55 FDPS FKRP PFKFB3 NPTXR COL18A1 TEK FANCM UBE2L3 PLAC8L1 MCF2L CROCC RCN1 GUSB NFIA CMTR2 COX6B2 IL15RA DLEC1 PHACTR4 FBXO40 NPIPB11 RILPL1 EPC1 CEP192 DIPK2A TTBK2 AIFM2 CALY PPIE ACADM MRPS25 CFAP95 ECHS1 FASTKD1 UBL3 RNF130 FSD1 CYP2D6 TIMP3 ADIPOR1 SLC30A7 SLC9A9 IFNAR1 GOLPH3L XRCC1 BEST4 PAN3 YY1AP1 VWCE ARL11 PDE12 MB21D2 TEX9 ZC3H3 CFAP20 IDUA RBKS ZNF430 GSDMD PIK3R3 CDKN2A KYAT3 HBZ CCDC200 CYSRT1 STYXL1 SOAT2 CEP63 C2orf42 LAT2 ZNF519 RWDD3 CENPE LGSN LAPTM5 ADARB1 LMLN ATP8A1 CUL7 IL4I1 CCPG1 ATP13A1 CIB3 CBX4 CHRNB2 TRAF3 HNRNPAB CLEC10A GPR19 DAP3 DNMT3A DPH7 HORMAD1 SBDS KLHL29 ZNF500 NMT2 WIPI1 PMPCB EML3 NOXA1 DNAJC25 JARID2 TRIM33 SAR1A DUSP13B ERGIC1

Column: 12967_2025_7353_MOESM1_ESM.xlsx-TABLE_S16-Unnamed_2
Genes (765): GSTM3 MANBA SLC7A9 SRSF12 STAT4 INKA2 TSTD1 HCN3 FARP2 ASB2 FANCM STX5 RPP38 SUCLG2 MRPL20 EHMT2 PRKRIP1 CKM SLC35G1 TENT4B FOXQ1 PRKCE GPC2 TERF1 CHSY1 INTS9 CR2 PPA1 CBX4 MCF2L ARL5B PSMD11 FZD2 REST EPHB1 ENTR1 ATP8A1 GSPT1 C17orf75 SLC4A1 PPIL3 DPH7 PLEKHO2 LMLN TMEM106B HECTD3 MED20 COA4 TEF KLHL42 NUP42 ZNF268 INMT PPP6R1 TAL1 SRRM5 NPTXR ZSCAN21 TMEM106A ADCY7 PYGB PEX1 EZH2 RILPL1 SOX8 FSCN2 NIF3L1 NMT2 THEMIS XPC NLRP4 PAFAH2 FOSL2 TBC1D2B PMPCB CSGALNACT1 BSG KYAT3 LIMD2 ZNF543 SEMA4B KLF11 MYT1L TMEM132D HELZ ERGIC1 CENPW CTSS TRIM33 UBALD2 SIGLEC9 PDAP1 KCNH2 BTNL3 COX6B2 ZBTB3 PLIN3 EEPD1 TRIM46 TMED2 MRPL24 CCAR2 MAP7D1 CAVIN1 HOXB7 ANKDD1A SLC23A3 CYP2D7 TEX9 PLEKHA2 DIPK2A BRD7 PHETA2 PLXNA2 PAN3 BBS2 GZMB SLC19A2 GHITM SCRIB TRIB2 TAF6 SLC16A6 PDE6B SWAP70 MRPL19 EML3 KRT2 RETSAT BTNL9 WDR3 C12orf43 TMEM17 THAP12 MANEAL DGKH TNFRSF10A PYHIN1 SLC5A5 RTP4 SUPT7L SETDB1 RAMP3 GUSB ERBB3 CD209 ACIN1 EIF2B1 DNAJB9 ATP5MC1 JAG1 FANCC BATF3 CMTR2 NEK10 IDH3A XPO4 TRABD WFS1 SLC25A27 PRSS22 UBASH3A WBP2 F2RL1 KRT73 KLK14 SLC30A1 SIGLEC14 ETS2 MPO PGAP1 ZKSCAN1 PHF5A RIN1 FKRP FNBP4 PLAC8L1 PLAA SEPTIN9 ANKMY2 CDKN2A ARHGEF35 MSRB3 GH1 PMM1 OAS1 ZNF3 ELAC2 CLASRP ERCC6L2 EEF2 PICK1 ZNF519 ZNF169 RERE SRRM2 PILRA SLC22A15 STMN1 MDC1 TMEM86B SCNN1D BACH2 BDH1 SERPINB9 CLIP2 TP53INP1 ZNF641 CISD1 GTF2B HBZ NAA30 FBXO36 MACF1 BDH2 INTS5 HORMAD1 LRRFIP2 VDAC2 RDH5 ANKRD11 FGD4 FDPS MRPL21 POLI KCNE1 YJU2 HMGCR TXNL1 ABHD12 PDE12 KRT74 STYXL1 MISO1 ZNF100 BCL2L13 ERAL1 CEBPG PLPP1 THAP5 NINL CEP192 PXDN INPP5B DHRS13 NDST2 STAM2 VDR CDC34 SYCE1L GOLPH3L NRIP3 CACNA1I PFKFB3 SPN DGKQ ANXA4 GINS2 GPR19 WDR17 DAP3 TYK2 CSRNP1 MIPEP PDS5B JARID2 IL15RA WDSUB1 DHX16 CTSH COL9A3 CYP2D6 NSMF RTN4R VIRMA FHL2 ABHD18 KRTCAP2 B3GAT3 RBKS ASB16 SPG21 TIMP3 MYO15A ACTR3C AGMO ZC3H18 CSNK1E PLEK2 TXN EAF1 UBQLNL NFKBIE CLEC2D MRPS25 CNPPD1 ZNF276 FBXO40 PHACTR4 TOB2 DNMT3A LYSMD2 CDKN1C ARPC1B FAM193A UQCC3 CD7 NFATC2 HIGD1A SF3B1 LAMC1 STOML1 CAD IPMK ACADS CAPN12 SLAMF7 CTSK STAT5A NUP107 RAB25 INSIG2 UMAD1 UBL3 GCFC2 MCMBP MRPS33 SLC45A1 ARL11 C2orf42 HTRA3 ASB8 GDF11 ST3GAL6 APLF YRDC SCARB2 ADAM29 MB21D2 TCFL5 PLCB2 GPR55 BROX TUB SYT11 SRFBP1 MGME1 SKA2 REL FUCA2 RPS10 RPS6KA2 ROM1 ITGAX ARRDC1 PGAM5 VWCE PRKD2 QSER1 CAMK1 BRCA1 GOLGA8R NIP7 ELOF1 FAM114A2 SNF8 ZNF467 NPIPB11 SERINC5 MTF1 ZMPSTE24 FES KSR1 SRPK1 PPIE ITGB7 FBXO33 ALS2 PLEKHB1 OTX1 MEI1 DLG1 ASF1B ARHGAP44 BTNL8 RASIP1 MTARC2 SIN3B POLR2M CHST10 MICALL1 SNRNP25 STARD3NL PGM2L1 MYO9A TAF6L CCDC138 CSDC2 FLI1 MARS2 COL18A1 PRADC1 CAMKK1 C6orf47 PDCL3 OGFOD3 AP4M1 OAS3 PBRM1 BIN3 PIK3R3 TPPP YTHDF2 BCAR3 CCNE1 SPSB1 GAL3ST4 NOL6 RNF19A ABCA6 DUSP13B UBE2L3 TRIM13 KMT2E EFNA1 CFAP57 FRS2 F2RL3 LRMDA CCDC6 CLEC10A FOXJ2 SMARCD2 AKAP11 RAB3GAP2 BTD IRF1 NTN5 ISCU LIPT2 BYSL SKAP1 IFT27 C4orf33 DEPTOR CAST GALNT6 CCDC59 MTX1 CCDC200 GTF2A2 GSDMD COPZ2 RBM38 CTIF CTLA4 FASTKD1 MFSD8 TSPAN10 SERPINB1 ZNF714 NEDD4 GPX7 AGTRAP NCOR1 CSTB PDF STRADA SIGMAR1 RNF43 CBR1 SBDS CIB3 CLIC5 TTLL12 TANC2 HM13 PLCB1 MADCAM1 PDZK1IP1 ATAD3A SREBF1 PUS10 WIPI1 SKIC8 SUOX TEK TRAF3 RPP30 ANKRD27 TTC19 KDM5A SLC30A7 SFI1 MRPL44 SSU72 ITPR1 LBHD1 DNAJB13 SNX5 CDK5R1 NFIA SLC2A11 GOSR2 SEC16A BCKDHA MEX3B ZNF521 CCDC61 DYNLL2 EXOSC5 MARK4 CMKLR1 IGHMBP2 MINDY2 USP48 ZBTB34 MAP1LC3B2 DHX58 ARHGEF3 ANKRD36B RRP36 ANK3 ISG20L2 OLIG1 SLC38A7 PTGIR CENPE SSBP4 CCDC122 OTUD6B BORCS8-MEF2B NOXA1 DLEC1 SMDT1 CEP72 EIF2B5 MIB2 PTPRA MRPL33 TRADD PPP2R5D RYK ARMH2 AIDA LAT2 ATP13A1 IDUA RHOD GAN ZNF77 SPECC1 CCDC77 SIGLEC7 TOGARAM2 GATD3 PRDX3 TFB2M RNF130 C1orf122 RREB1 CTNS MNAT1 ZNF500 FNDC11 LAPTM5 CDH13 SORT1 CERS2 FBXO25 CUL9 SF3B3 LGALS9C NBR1 CTBP1 GPR65 CCDC116 XRRA1 MEIS3 ADIPOR1 PRXL2A ACOT7 CFAP95 BCDIN3D ZFP64 DERL1 LGSN GOLGA4 ZNF655 THEM5 TTBK2 HADH RUNX3 TMEM14C CLDN20 RFFL ACADM MACO1 RASA3 FBXO31 EMG1 CEP89 MAP2K1 KRT72 CPSF4 ZMAT5 ABI3BP EFNA5 HNRNPAB HIP1 RPUSD1 THBS3 ZMYM2 CRY1 AQP9 ALG1L2 ROGDI WAC CASP8AP2 ERICH1 CTDSPL SMG8 ATP6V1A PTK7 ABCC2 PDPR ANKRD44 CFAP20 BPNT1 TMEM62 PIK3CB ZC3H3 SNX18 CDH1 SLC67A2 FAM222B SLC9B2 CHTF18 PLEK SEMA3A GBA1 CEP63 CSKMT POMZP3 OGDH IER3IP1 VAT1 DNAJC25 KLHL26 TRIOBP OLIG2 PRKCI KCNJ12 EPC1 KANSL3 EEF1AKMT1 MLLT1 CLU PML ETFBKMT SCN3A NECAP1 KLHL5 CCPG1 MED30 ARHGAP27 ERLEC1 CEP44 SUGT1 MTRR ZNF217 UBR1 THAP3 ANAPC13 RWDD3 UCP2 H2BC15 COG2 DCTN6 TAMM41 HYCC2 RASAL1 KIF11 ECPAS CALY IL4I1 TIA1 AIFM2 PAFAH1B1 CLEC18A PVRIG SOAT2 SMIM29 RFC2 C3AR1 TMUB2 CUL7 STX11 DAGLB MAP1LC3B B3GNT8 ECHS1 RCN1 CROCC IL17RA FLYWCH2 CYSRT1 MAPK8 RSPRY1 CCDC25 GSTM1 RCC1 ADARB1 N4BP2L1 MRPL4 ST8SIA4 YY1AP1 NAGPA TNS2 POFUT4 UBQLN4 ZNF26 TSPOAP1 USP24 KLHL29 PWP2 SLC9A9 MSL1 BEST4 RNF220 SOCS6 NPL BRMS1 PTK2 CHRNB2 CIITA SINHCAF PGAM1 COG4 KLRG1 SAR1A TUT1 FSD1 PLVAP AFAP1L2 CCNYL1 IFNAR1 BCKDHB XRCC1 RPS8 RNASET2 ZFAND3 MAU2 UBTF SLC26A1 BRPF3 CCNE2 HPS5 FCHSD2 EHMT1 SPTLC1 CLEC18C ZNF430 ELAC1 ARHGEF18

Column: 12967_2025_7353_MOESM1_ESM.xlsx-Table_S18-Table_S18_Information_on_the_Shared_Gene_Expression_between_Risk_Factors_and_DR
Genes (30): ID1 RELT FBN2 SERPINC1 PAM SHMT1 NENF LY9 WWP2 DBI NSFL1C ANKMY2 CRTAP ADAM15 GM2A GZMB APOBR EPHA4 PROCR CA2 ARHGAP1 ZFYVE19 PCBD1 HDDC2 NFATC1 LZTFL1 ERBB3 ABHD14B UROD SHISA5
